Paper: PMC8450517
Gene lists read by software from the paper's tables and supplementary files (Rummagene). Names were converted to human gene symbols, whatever the organism studied; row order is not kept.

Column: Table_1.xlsx-Sheet1-Gene_name
Caption: expression and 798 genes with downregulated expression in the high-risk group (Figure 4B and **Supplementary Table 1**)  Click here for additional data file
Genes (1486): ABCB4, ABCC3, ABCD2, ABCG4, ABI3, ABTB3, ACAN, ACKR1, ACOT12, ACSBG1, ACSF2, ACTA1, ACTC1, ACY3, ADA2, ADAM11, ADAM19, ADAM23, ADAM33, ADAMDEC1, ADAMTS12, ADAMTS14, ADAMTS18, ADAMTS2, ADAMTS5, ADCY1, ADCY2, ADCYAP1R1, ADGRB1, ADGRB2, ADGRE1, ADGRG1, ADGRG5, ADGRL3, ADM2, ADRA2A, ADRB1, AFAP1L2, AGBL1, AGPAT4, AHCYL2, AHNAK2, AIF1, AIM2, AK4, AK5, AKAP5, AKR1B10, ALDH1L1, ALG1L2, ALOX15B, ALX3, AMER2, AMIGO2, AMN, AMZ1, ANG, ANGPTL7, ANK1, ANKRD2, ANKRD22, ANKRD29, ANKRD30B, ANKRD33B, ANKRD34A, ANO4, ANO9, ANPEP, AP1S3, APBB1IP, APLNR, APOBEC2, APOBR, APOC2, APOL1, APOL3, APOL4, APOL6, AQP1, AQP12B, AQP3, AQP4, ARC, AREG, ARHGAP36, ARHGDIG, ARMC9, ARSH, ART3, ARX, ASCL2, ASIP, ASS1, ATAD3C, ATCAY, ATP1A2, ATP1A3, ATP1B1, ATP1B2, ATP4B, ATP6V0D2, ATP8A2, ATP8B3, AZGP1, B2M, B3GALT2, B4GALNT1, BAALC, BAG2, BARX1, BATF, BATF3, BCAT1, BCHE, BCL11A, BCL11B, BCL2A1, BCL3, BDKRB2, BEND4, BEX1, BEX5, BHLHA15, BHLHE22, BICDL1, BIN2, BIRC3, BLK, BMAL2, BMERB1, BMPR1B, BNC1, BRINP1, BST2, BTBD16, BTLA, C10orf105, C10orf67, C12orf75, C16orf54, C19orf81, C1QA, C1QB, C1QC, C1R, C1S, C1orf116, C1orf167, C1orf210, C2, C20orf141, C2CD4B, C3orf49, C4A, C4B, C5orf58, CA12, CA2, CA4, CA8, CABP4, CABP7, CACNA1I, CACNB4, CACNG4, CACNG5, CACNG8, CADM1, CALCA, CALCR, CALHM1, CALHM2, CALHM6, CALY, CAMK1D, CAMK2A, CAMSAP3, CAPN11, CAPN13, CAPN9, CARD11, CASP1, CASP5, CATSPERD, CAVIN3, CBLN2, CBLN4, CCBE1, CCDC177, CCDC184, CCDC68, CCKBR, CCL18, CCL22, CCL24, CCL26, CCL3, CCL4, CCL4L2, CCL5, CCN5, CCNA1, CCNO, CCR4, CCR5, CCR7, CCR8, CD109, CD163L1, CD1A, CD2, CD200R1, CD209, CD247, CD27, CD300A, CD300C, CD300LF, CD38, CD3D, CD3E, CD3G, CD40LG, CD48, CD5, CD52, CD53, CD5L, CD6, CD69, CD7, CD70, CD74, CD79B, CD8A, CD8B, CD96, CDC25B, CDCP1, CDH1, CDH17, CDH18, CDH23, CDH24, CDK15, CDKN1A, CDRT15L2, CDSN, CELA1, CELF2, CELF5, CEND1, CENPVL1, CENPVL3, CERKL, CES1, CFAP210, CFAP43, CFAP70, CFAP74, CFAP77, CFB, CGB7, CHAC1, CHAD, CHGB, CHI3L2, CHL1, CHN2, CHRNA4, CHRNA6, CHRNB2, CHST9, CIDEC, CIITA, CITED1, CLCNKB, CLDN2, CLDN3, CLDN4, CLEC11A, CLEC12A, CLEC2L, CLEC4G, CLEC9A, CLIC2, CLIC3, CLIP3, CLNK, CLPSL2, CLXN, CMKLR2, CMPK2, CNTF, CNTN1, CNTN3, CNTNAP1, CNTNAP5, COBL, COL11A1, COL12A1, COL17A1, COL22A1, COL4A1, COL4A2, COL5A3, COL6A6, COL9A3, COLGALT2, CORO1A, CORO2B, CORO6, COX4I2, COX6A2, COX7A1, COXFA4L2, CPA5, CPNE5, CPS1, CPT1C, CR1L, CRABP2, CREB3L3, CRHR1, CRIP1, CROCC2, CRTAM, CRYM, CST7, CTF1, CTLA4, CTNND2, CTRC, CTSW, CTXND1, CXCL10, CXCL11, CXCL13, CXCL9, CXCR3, CXCR6, CYP24A1, CYP27C1, CYP39A1, CYSLTR1, CYSLTR2, CYTIP, DAPP1, DBX2, DCANP1, DCDC1, DCSTAMP, DCT, DDX25, DKK1, DLC1, DLGAP1, DLGAP2, DLL3, DLL4, DLX2, DLX5, DMRT2, DNAI1, DNAJC5B, DND1, DOCK10, DOCK11, DOCK4, DOK2, DOK6, DOK7, DPEP1, DPEP3, DPYS, DPYSL5, DRC5, DRD1, DTHD1, DYDC1, DYSF, E2F8, EBI3, ECEL1, ECM1, EDNRB, EEF1A2, EFCAB12, EFS, EGF, EGFLAM, EGR2, EGR3, EHF, ELFN2, EMB, EMCN, EMILIN3, ENDOU, ENOX1, ENPP2, ENPP7, ENTHD1, EOMES, EPHA5, EPHA8, EPHB2, EPO, EPSTI1, EPYC, ERAS, ERFE, ERICH4, ERN2, ERVFRD-1, ERVMER34-1, ESR2, ETNPPL, ETV7, EVI2B, EXOC3L4, EXPH5, EYA4, F5, FABP3, FABP5, FAIM2, FAM163A, FAM171B, FAM20A, FAM216B, FAM24B, FAM3B, FAM43B, FAM81B, FASLG, FBP2, FBXL7, FBXO17, FBXW12, FCER1G, FCER2, FCGR1A, FCGR3A, FCGR3B, FCRL1, FCRL2, FCRL3, FCRL6, FDCSP, FERMT1, FERMT3, FEZ1, FFAR3, FGD2, FGF12, FGF5, FGF9, FGFR2, FGL1, FGL2, FHDC1, FIBCD1, FJX1, FKBP11, FKBP5, FLT3, FMN1, FN1, FOSL1, FOXC2, FOXD1, FOXD2, FOXE3, FOXF1, FOXI3, FOXL1, FOXL2, FOXS1, FPR3, FRMD1, FRMD5, FRMPD1, FRMPD2, FRMPD3, FSD1, FST, FSTL4, FUT7, FXYD2, FXYD3, G0S2, GAB3, GABBR2, GABRA3, GABRA5, GABRB3, GABRD, GABRP, GAD1, GADD45G, GALNT13, GALNT17, GALNT18, GATA3, GATA4, GATA5, GATA6, GBP1, GBP2, GBP3, GBP4, GBP5, GBX1, GBX2, GCK, GCNA, GCNT3, GCNT4, GDF10, GDF11, GDF15, GEM, GFI1, GFRA2, GFRA3, GGT1, GIPC3, GJA1, GJA5, GJC3, GLDC, GLI2, GLIS3, GMFG, GNGT2, GNLY, GOLT1A, GPBAR1, GPC4, GPC5, GPR12, GPR156, GPR162, GPR17, GPR174, GPR176, GPR18, GPR20, GPR27, GPR31, GPR37L1, GPR42, GPR55, GPR63, GPR84, GRAP2, GREB1L, GREM1, GREM2, GRIA3, GRID1, GRIK3, GRIN2A, GRIN2D, GRM8, GRP, GSDMC, GSG1L, GSTA3, GSTO2, GUCY1B1, GUCY2D, GZMA, GZMB, GZMH, GZMK, GZMM, H2BC17, HAP1, HCK, HCLS1, HCN2, HCRTR1, HDC, HECW1, HECW2, HES2, HES6, HFE, HK3, HLA-A, HLA-B, HLA-C, HLA-DMA, HLA-DMB, HLA-DOA, HLA-DOB, HLA-DPA1, HLA-DQA1, HLA-DQB1, HLA-DQB2, HLA-DRA, HLA-DRB1, HLA-DRB5, HLA-F, HMCN2, HMGA2, HMOX1, HNMT, HOGA1, HOXA1, HOXA13, HOXB4, HOXC13, HPCA, HPGD, HPSE, HPSE2, HRH4, HS3ST1, HS3ST3A1, HS3ST3B1, HS3ST5, HS6ST3, HSFX1, HSH2D, HSPB3, HSPB8, HTATIP2, HTN1, HTR1A, HTR2B, HTR3B, HTRA1, HTRA3, HYAL1, IBSP, ICOS, IDO1, IFI16, IFI27, IFI6, IFITM1, IFNG, IGF2BP3, IGFBP2, IGFN1, IGSF21, IKZF1, IKZF3, IL10, IL10RA, IL11, IL12RB1, IL12RB2, IL15, IL15RA, IL17REL, IL18BP, IL1B, IL1R2, IL1RAPL1, IL1RN, IL21R, IL27, IL2RB, IL2RG, IL32, IL36R, IL4I1, IL6, IL7R, INA, INPP5J, INSC, INSYN2A, INSYN2B, IPCEF1, IQCJ-SCHIP1, IRF1, IRF6, IRF8, IRS4, IRX1, ISG15, ISG20, ISL2, ISM1, ITGA4, ITGA5, ITGAL, ITGAX, ITGB3, ITIH6, ITK, ITPKA, ITPR2, IZUMO2, JAKMIP1, JAKMIP2, JAML, JPH1, KATNAL2, KCNA3, KCNA5, KCND2, KCNF1, KCNH2, KCNH6, KCNJ4, KCNJ6, KCNK1, KCNK13, KCNK2, KCNK3, KCNQ2, KCNV2, KCP, KCTD17, KCTD8, KIAA0319, KIF17, KIF6, KIR2DL3, KIR2DL4, KIR2DS4, KIR3DL1, KIR3DL2, KISS1R, KIT, KLC3, KLHDC7B, KLHL14, KLHL38, KLK1, KLK13, KLK14, KLK15, KLRC1, KLRK1, KRT36, KRT80, KRTAP5-1, LAG3, LAMA1, LAMB3, LAMP3, LAMP5, LAPTM5, LAX1, LAYN, LBP, LBX1, LCE2A, LCK, LCN6, LCP1, LCP2, LCTL, LEFTY2, LEKR1, LGALS1, LGALS2, LGALS3, LGALS7B, LGI2, LGI4, LGR6, LHB, LHFPL3, LHFPL6, LHX1, LHX9, LIF, LILRA4, LILRA5, LILRB1, LILRB2, LIMS2, LINGO1, LINGO2, LINGO3, LMCD1, LMOD3, LNP1, LONRF3, LOXL4, LPAR1, LRAT, LRCOL1, LRG1, LRP1B, LRRC10B, LRRC3B, LRRC66, LRRIQ1, LRRIQ4, LRRK2, LRRN3, LRRTM2, LST1, LTA, LTB, LTF, LURAP1, LY9, LY96, LYPD8, LYZ, MAD1L1, MAFA, MAL2, MALL, MAMSTR, MAN1C1, MANEAL, MAOB, MAP1A, MAP1B, MAPK10, MAPK12, MARVELD3, MATK, MC5R, MCF2, MCHR1, MCUB, MDFI, MDGA1, ME1, MEGF10, MEGF11, MEIS2, MFSD2A, MGAT3, MGLL, MICAL2, MLC1, MLIP, MMP1, MMP12, MMP16, MMP2, MMP25, MMP9, MORN3, MOXD1, MPEG1, MPIG6B, MPPED1, MPPED2, MPZ, MRC2, MS4A14, MS4A6A, MSC, MSX1, MT1A, MT3, MTCL1, MTUS1, MTUS2, MUC12, MUC20, MUC7, MYB, MYBPHL, MYCN, MYEOV, MYL12BP2, MYL4, MYO1A, MYO1G, MYO5B, MYO7B, MYOM3, MYPN, MZB1, NAP1L2, NCAM1, NCF1, NCKAP1L, NCKAP5, NCOR2, NCR3, NCR3LG1, NECAB2, NECTIN4, NEDD9, NEXN, NFAM1, NFATC2, NFATC4, NGFR, NINJ2, NIPAL4, NIPSNAP3B, NKG7, NKX2-2, NKX3-2, NKX6-1, NLGN4X, NLRC5, NLRP11, NLRP6, NLRP9, NNMT, NOG, NOVA1, NOX5, NOXO1, NPAS1, NPAS4, NPB, NPFFR1, NPIPB6, NPTX1, NQO1, NR0B1, NR1H4, NR2E3, NR5A2, NR6A1, NRAP, NT5E, NTF3, NTNG1, NTNG2, NTRK1, NTRK3, NXPH4, OASL, OIT3, OLIG1, OLIG2, OMG, ONECUT1, OOSP1, OPCML, OPRD1, OR10AD1, OR14K1, OR1C1, OR2C3, OR2I1, OR2T8, OR2W3, OR51E1, OSR2, OTOF, OTULINL, P2RY10, P2RY6, PACSIN1, PADI1, PADI3, PAEP, PALM3, PALMD, PANX2, PAPPA, PAPSS2, PARP8, PARVG, PATL2, PAX6, PCDH20, PCDHA10, PCDHA11, PCDHA12, PCDHA13, PCDHA2, PCDHA3, PCDHA5, PCDHA7, PCDHA8, PCDHAC1, PCDHB16, PCDHB2, PCDHB8, PCDHB9, PCED1B, PCK1, PCOLCE2, PCP4L1, PCSK1, PCSK2, PDCD1, PDE3A, PDE4B, PDIA2, PDK4, PDLIM4, PEAK3, PEG3, PENK, PFKP, PGCKA1, PGR, PHF24, PHLDA2, PHOSPHO1, PHYHIP, PIGR, PIK3CG, PINLYP, PITX3, PKD2L1, PKIA, PLA2G1B, PLA2G7, PLA2R1, PLAAT2, PLAAT4, PLAC8, PLCXD3, PLEK, PLEKHG4, PLEKHG4B, PLEKHG6, PLEKHO1, PLN, PLPP4, PLPPR4, PMCH, PMP2, PNOC, POMC, POSTN, POU2AF1, POU3F3, PPARG, PPEF2, PPFIA2, PPM1K, PPP1R14C, PPP1R1A, PPP1R3B, PPP1R3C, PPP2R2B, PRDM12, PRDM16, PRDM6, PRDM8, PRF1, PRIMA1, PRL, PRLR, PRR16, PRR33, PRR5L, PRRT4, PRRX1, PRSS2, PSD2, PSMB8, PSMB9, PSTPIP1, PTCHD4, PTGER4, PTGFR, PTGS1, PTGS2, PTH2R, PTHLH, PTP4A3, PTPN22, PTPN6, PTPN7, PTPRC, PTPRCAP, PTPRD, PTPRH, PTPRN, PTPRO, PVRIG, PXDN, PXDNL, PYGM, PYHIN1, RAB27B, RAB31, RAB3B, RAB7B, RAC2, RAPGEF3, RARRES2, RASAL3, RASD2, RASGRF1, RASGRP1, RASGRP2, RASL11B, RASSF5, RBM24, RBP7, RCOR2, RDH8, REEP1, REEP2, REG3G, RFPL2, RFTN2, RGL4, RGS1, RGS18, RHBDL2, RHOH, RIMBP3, RIMS2, RLN2, RNASE6, RNF125, RNF182, RNF208, RNF43, ROBO1, ROPN1, ROPN1B, ROR1, RORC, RP1, RPL3L, RPS6KA2, RSAD2, RSPH14, RTP5, RUFY4, RUMY1, RUMY2, RUMY3, RUNX1T1, S100A1, S100A2, S100A3, S100A4, S100A6, S1PR4, S1PR5, SAA1, SAA4, SAMD3, SAMSN1, SAP30, SASH3, SATB1, SAXO3, SCCPDH, SCD5, SCG3, SCIMP, SCML4, SCN11A, SCN1A, SCN1B, SCN4B, SCN8A, SCRG1, SDC2, SDK2, SDS, SECTM1, SEL1L2, SEL1L3, SELL, SEMA3E, SERPINB8, SERPINB9, SERPINE1, SETBP1, SEZ6, SFN, SGK1, SH2D1A, SH2D4B, SH2D5, SH3RF2, SHC4, SHH, SHISA2, SHISA3, SHISA6, SHISA8, SIGLEC1, SIGLEC10, SIGLEC12, SIGLEC7, SIGLEC8, SIPA1L2, SIRPG, SIT1, SIX4, SKAP1, SLA, SLA2, SLAMF1, SLAMF6, SLAMF8, SLC12A3, SLC15A3, SLC16A6, SLC16A8, SLC1A1, SLC1A4, SLC22A31, SLC25A21, SLC25A38, SLC25A47, SLC26A8, SLC27A2, SLC28A3, SLC29A4, SLC2A3, SLC30A4-AS1, SLC34A2, SLC38A3, SLC38A5, SLC38A8, SLC39A2, SLC3A1, SLC44A3, SLC45A3, SLC47A1, SLC4A8, SLC52A1, SLC6A1, SLC6A11, SLC6A3, SLC7A11, SLC7A7, SLC8A1, SLC9A7, SLCO3A1, SLCO5A1, SLFN11, SLFN12L, SLIT1, SLIT3, SLITRK2, SMIM10L2A, SMIM2, SMIM43, SMOC2, SNCA, SNCAIP, SNX20, SOCS2, SORBS2, SORCS1, SORL1, SOSTDC1, SOX11, SOX15, SOX3, SOX5, SP140, SP5, SPAG1, SPATA31A1, SPATA31A3, SPATA31A7, SPEF1, SPIB, SPIC, SPMAP2L, SPN, SPOCD1, SPOCK1, SPON2, SPP1, SRRM4, SSTR3, SSUH2, SSX1, SSX5, ST8SIA1, ST8SIA2, ST8SIA4, STAP1, STAR, STAT1, STATH, STEAP1, STEAP2, STK32B, STUM, STXBP5L, STYK1, SUCNR1, SULF2, SULT1A1, SULT2B1, SULT4A1, SUSD2, SUSD4, SV2C, SYNPO2L, SYNPR, SYT11, SYT2, SYT5, TACR1, TAP1, TAS1R1, TASL, TBC1D10C, TBC1D16, TBX20, TBX21, TCHH, TCN1, TDRD10, TDRD5, TECTB, TEKT3, TENM1, TENM4, TESPA1, TEX19, TFAP2A, TFCP2L1, TFPI2, TGFBI, TGM5, THBS2, THEMIS, THPO, TICAM2, TIFAB, TIGIT, TIMP4, TIPE2, TLCD1, TLR1, TLR7, TLR8, TM4SF19, TMED7-TICAM2, TMEM119, TMEM132E, TMEM163, TMEM171, TMEM178A, TMEM178B, TMEM191B, TMEM200B, TMEM207, TMEM229A, TMEM239, TMEM244, TMEM255A, TMPRSS6, TMSB15B, TNF, TNFAIP2, TNFAIP6, TNFRSF10C, TNFRSF11B, TNFRSF18, TNFRSF19, TNFRSF1B, TNFRSF4, TNFRSF6B, TNFRSF8, TNFRSF9, TNFSF13B, TNFSF14, TNFSF15, TNFSF18, TNIP3, TNNI3, TNRC6A, TOGARAM2, TOX, TOX2, TPD52, TPPP, TPTE2, TRABD2A, TRABD2B, TRAF3IP3, TRARG1, TRAT1, TRIM51, TRIM67, TRIM9, TRIML2, TRPC3, TRPM2, TRPV2, TSGA10IP, TSHZ2, TSPAN19, TSPAN2, TSPAN5, TSPAN8, TSPYL5, TTBK1, TTC24, TTC9B, TTLL11, TUBA8, TUBB3, TWIST1, TXNDC2, TYMP, TYROBP, UBASH3A, UBD, UCHL1, UCP2, UGT8, ULBP1, ULBP2, ULK4, UNC5A, UNC5D, USH1C, UTS2R, VAX1, VCAN, VGF, VSTM2B, VTN, VWC2, WARS1, WAS, WDR87, WNK4, WNT10B, WSCD2, XAF1, XCL1, XCL2, XCR1, XIRP1, XKR4, ZAP70, ZAR1, ZBED2, ZBP1, ZBTB8B, ZDHHC11B, ZDHHC15, ZIC2, ZIC5, ZIM2, ZNF135, ZNF154, ZNF208, ZNF229, ZNF257, ZNF285, ZNF382, ZNF385D, ZNF391, ZNF415, ZNF454, ZNF467, ZNF492, ZNF536, ZNF560, ZNF66, ZNF667, ZNF676, ZNF681, ZNF683, ZNF69, ZNF727, ZNF728, ZNF793, ZNF804A, ZNF831, ZNF835, ZNF860, ZNF883, ZNF90, ZNF98, ZNF99, ZP1, ZP4, ZSCAN1, ZSCAN12, ZSCAN23, ZSCAN5B
